Paper: PMC10044383
Source: Rummagene, which extracts columns of genes from supplementary tables. Genes are given as human symbols even where the study used another organism, and not in the table's order.

Column: 12920_2023_Article_1494.nxml--Gene_symbol
Caption: Fig. 5B-F, cluster 1 possessed the highest cluster score (score: 7, 7 nodes and **2**)  Ten hub genes identified via CytohubbaKNG1FN1ALBPLGIGF1EGFHRGTYROBPCSF1RITGB2
Genes (10): ALB, CSF1R, EGF, FN1, HRG, IGF1, ITGB2, KNG1, PLG, TYROBP
